Paper: PMC8259781
Source: Rummagene, which extracts columns of genes from supplementary tables. Genes are given as human symbols even where the study used another organism, and not in the table's order.

Column: v1.xml-Table_1-Gene
Genes (8): RPGR, RPE65, RLBP1, MERTK, RS1, CNGA3, MT-ND4, CNGB3
